Gene lists read by software from the paper's tables and supplementary files (Rummagene). Names were converted to human gene symbols, whatever the organism studied; row order is not kept.

Genes (26): ALCAM BACH2 CD74 CD83 DNAJB1 EBF1 ERN1 GZMA HLA-DMB HLA-DRA HLA-DRB5 HOPX HSPH1 ID2 IKZF2 IL7R ITGB2 JCHAIN NCOR2 NKG7 RELB SLC2A3 SOS1 TAOK3 TRAF3 TXNIP
Column: jci-134-175332-s131.xlsx-Fig_1-Unnamed_1

Genes (1076): ABCC4 ABLIM1 ABR ABTB3 ACAP2 ACER3 ACIN1 ACTN4 ACTR2 ADAM10 ADAM23 ADAM28 ADCY7 ADGRE5 ADK AEBP2 AFF4 AGO2 AGO3 AGPAT3 AGTPBP1 AHCTF1 AHI1 AHNAK AHR AIM2 AKAP13 AKNA AKT3 ALCAM AMD1 ANKH ANKRD11 ANKRD12 ANKRD17 ANKRD44 ANKS1A ANP32A ANTXR2 ANXA1 AOAH AP1B1 APBB1IP APLP2 APP AQR ARAP2 ARF1 ARFGEF1 ARHGAP10 ARHGAP21 ARHGAP22 ARHGAP24 ARHGAP26 ARHGAP35 ARHGEF12 ARHGEF3 ARID1B ARID4B ARID5B ARIH1 ARIH2 ARL15 ARRB1 ASAP1 ASTN1 ASTN2 ASXL1 ATF2 ATF7IP ATG7 ATM ATOSA ATP10A ATP11B ATP13A3 ATP1A1 ATP1B3 ATP2B1 ATP2B4 ATP2C1 ATP8A1 ATP8B4 ATP9B ATXN1 ATXN7 AUTS2 AZIN1 AZIN2 BABAM2 BAG3 BAZ1A BAZ2B BBX BCAR3 BCL11B BCL2 BCLAF1 BDP1 BHLHE40 BICDL1 BIN1 BIN2 BIRC6 BLNK BLTP3B BMAL1 BMP2K BNC2 BRAF BTAF1 BTBD9 BTN2A2 C3 CACNB4 CALCRL CALM1 CAMK1D CAMK4 CAMSAP2 CAND1 CAPN7 CAPZA1 CAPZA2 CAPZB CAST CBL CBLB CCDC88C CCDC91 CCL3 CCND3 CCNK CCNT2 CCSER2 CD247 CD2AP CD44 CD53 CD55 CD6 CD69 CD83 CD96 CDC14A CDC42 CDC42SE2 CDH13 CDK13 CDK17 CDKAL1 CECR2 CELF2 CEMIP2 CENPC CEPT1 CERT1 CHD1 CHD2 CHD4 CHD7 CHD9 CHKA CHN2 CITED1 CLCN5 CLEC2B CLEC2D CLINT1 CLTC CMIP CMTM6 CNOT1 CNOT2 CNOT4 CNOT6L COG5 COMMD10 COPA CORO7 CPD CPEB3 CPED1 CPQ CRADD CREB1 CREBBP CREBRF CRY1 CRYBG1 CSDE1 CSF1R CSGALNACT2 CSNK1A1 CSNK1D CSNK1G2 CSPP1 CSRNP1 CST3 CTBP2 CTDSPL2 CTNNB1 CTNND1 CTSB CTSC CTTNBP2 CUL1 CUL2 CUL3 CUX1 CX3CR1 CYFIP1 CYFIP2 CYLD CYRIB CYSLTR1 CYTH1 CYTIP DAAM1 DAB2 DAP DBF4 DDX3X DDX5 DENND1B DENND4A DEPTOR DHX15 DHX36 DHX9 DIAPH1 DIAPH2 DIP2A DIP2B DISC1 DLG1 DNAJA1 DNAJB1 DNAJB4 DNAJC1 DNAJC3 DNM1L DNM2 DNM3 DOCK10 DOCK2 DOCK4 DOCK8 DOCK9 DPH6 DPYSL2 DST DTNBP1 DYRK1A ECPAS EDA EED EEF2 EEIG2 EFL1 EFR3A EHBP1 EIF3A EIF4EBP3 EIF4G2 EIF5 ELL ELL2 ELMO1 ELOVL5 EML4 ENTPD1 EP400 EPB41L2 EPB41L3 EPC1 EPC2 EPS8 ERC1 ERN1 ERO1B ESCO1 ESRRG ESYT2 ETF1 ETS1 ETV6 EWSR1 EXOC6B EYA3 EYS EZH2 EZR FAM107B FAM13B FAM149A FAM168B FAR1 FARS2 FBXO11 FBXO33 FBXO34 FBXW7 FCHO2 FCHSD2 FER FGD2 FGD4 FGFR1 FLI1 FLNA FMN1 FMNL2 FMNL3 FNBP1 FNBP1L FNIP2 FOSB FOSL2 FOXN2 FOXO1 FOXP1 FRMD4A FRYL FSCN1 FTL FUBP1 FUT8 FYB1 FYN G3BP1 G3BP2 GAB2 GAB3 GABPB1 GADD45B GAK GALNT1 GALNT10 GALNT7 GAPDH GAS7 GATAD2A GCC2 GLCCI1 GLUL GNAI3 GNAQ GNG2 GNG7 GNPTAB GOLGA4 GOLPH3 GPBP1 GPCPD1 GPR34 GPR39 GRK5 GSAP GSPT1 GTF2I GUCY1A1 H2AC6 H2AZ2 HBS1L HDAC9 HECA HEG1 HIP1 HIPK2 HIPK3 HIVEP1 HIVEP3 HK2 HLCS HNRNPA1 HNRNPC HNRNPH1 HNRNPH3 HNRNPK HNRNPL HNRNPLL HNRNPUL1 HOOK3 HP1BP3 HPS3 HSP90AA1 HSPA8 HSPA9 HSPD1 HSPE1 HSPH1 HTRA1 HUWE1 ID2 IDS IFI16 IFNGR1 IFNGR2 IGF2R IKBKB IL12RB2 IL13RA1 IL4R IL6ST ILF3 ILKAP INO80D INPP4A INPP4B INPP5A INPP5D INTS6L IPCEF1 IPMK IPO7 IQGAP1 IQGAP2 IRAG2 IRF1 IRS2 ISY1 ITCH ITGA1 ITGA4 ITGA9 ITGAL ITGAM ITGB1 ITGB5 ITK ITPR2 ITSN2 IVNS1ABP JAK1 JAML JARID2 JAZF1 JMJD1C JMY JUN KAT2B KAT6A KAT6B KCNQ1 KCNQ3 KCTD12 KDM3A KDM4C KDM6A KDM6B KIAA0232 KIDINS220 KIF16B KIF1B KLF12 KLF6 KLHL18 KLHL2 KMT2A KMT2C KMT2E KPNA1 KRAS LAPTM5 LCK LCP1 LCP2 LDLR LDLRAD4 LHFPL1 LHFPL2 LIMS1 LMBR1 LMBRD1 LMNA LOXHD1 LPIN1 LPIN2 LPXN LRBA LRCH1 LRIF1 LRMDA LRP1 LRP11 LRRC8C LRRC8D LRRFIP1 LRRK1 LRRK2 LUC7L LUC7L2 LUC7L3 MACO1 MADD MAF MAML2 MAML3 MAN1A1 MAN1A2 MANBA MAP2K1 MAP2K3 MAP2K4 MAP3K2 MAP4K3 MAPK8 MAPKAPK2 MAPRE2 MARCHF1 MARCHF3 MARCHF6 MARCHF7 MARK3 MATR3 MBD5 MBNL1 MBP MCF2L MCL1 MECP2 MED13L MED14 MEF2A MEF2C MERTK MGAT5 MICU2 MIDN MIER1 MINDY3 MINK1 MKLN1 MKNK1 MLLT3 MOB2 MOB3A MORF4L1 MPP7 MRC1 MS4A7 MSI2 MT-ATP6 MT-CO2 MT-CO3 MT-ND2 MTMR10 MTREX MTUS1 MVB12B MXD1 MYCBP2 MYH9 MYO1D MYO1F MYO5A N4BP1 NAA15 NAF1 NAMPT NAP1L1 NASP NAV3 NBL1 NCK1 NCKAP1L NCKAP5 NCOA3 NCOR2 NDEL1 NDFIP1 NEDD9 NEK6 NF1 NFATC1 NFE2L2 NFIA NFIC NFKB1 NHSL1 NIBAN1 NIPBL NKTR NLK NLRC5 NLRP1 NMD3 NOP58 NR1D2 NR3C1 NR4A2 NRIP1 NRP2 NRROS NSD3 NSMCE2 NUCLEOLIN NUDT3 NUMB NUP153 NUP98 OGA OLR1 OSBPL1A OSBPL8 OSBPL9 OXR1 OXSR1 P2RY12 P4HA1 PABPC1 PAFAH1B1 PAG1 PALD1 PAN3 PARP8 PCDHGB5 PCED1B PCM1 PCNX1 PDE4B PDE7A PDZD8 PER1 PFKFB3 PGM5 PHF14 PHF20 PHIP PIAS1 PIBF1 PIK3AP1 PIK3R5 PIP4K2A PITPNC1 PLA2G4A PLA2R1 PLCB1 PLCB2 PLCG2 PLD1 PLEKHH2 PLXDC2 PLXNA2 PNPLA8 POLR2A PPARD PPIG PPIL4 PPM1A PPM1B PPP1CB PPP1R12A PPP1R16B PPP2R2A PPP2R2B PPP2R5A PPP2R5C PPP3CC PPP4R3A PPP6R1 PREP PRKAG2 PRKCA PRKCE PRKCH PRKCQ PRKD3 PRKG1 PRKN PRMT9 PRP4K PRRC2B PRRC2C PSIP1 PSMA1 PSMD14 PSME4 PSPC1 PTBP3 PTEN PTGER4 PTGES3 PTPN1 PTPN12 PTPN2 PTPN22 PTPN4 PTPRA PTPRC PTPRM PUM1 PUM2 PXDC1 PZP QKI QRICH1 QTMAN R3HDM2 RAB2A RAB31 RAB8B RABEP1 RABGAP1L RABGEF1 RAF1 RALGAPA1 RALGAPA2 RALGDS RALGPS1 RALY RANBP2 RAP1A RAP1B RAP1GAP2 RAPGEF1 RAPGEF2 RAPGEF6 RAPH1 RASA1 RASA2 RASA3 RASAL2 RASGEF1B RASGEF1C RASGRP1 RASGRP3 RASSF3 RASSF5 RB1CC1 RBM14 RBM27 RBM39 RBM47 RBPJ RCOR1 RCSD1 RECK REL RELB RELL1 REV3L RFX3 RGCC RGL1 RGS1 RGS10 RGS2 RGS9 RHEB RHOH RIC1 RIN2 RIPOR2 RLF RNASEH2B RNASET2 RNF11 RNF130 RNF149 RNF19A RNF213 RNLS ROCK1 ROCK2 RORA RPL10 RPL13A RPS29 RPS3 RPS6KA3 RPS6KA5 RPS6KB1 RPS9 RRAS2 RSRC2 RTN1 RTN3 RTTN RUBCNL RUNX1 RUNX3 RUVBL2 RYBP SAFB SAFB2 SAMD4A SAP30BP SARAF SAT1 SATB1 SBF2 SCAF11 SCAF8 SCAPER SCARB1 SCLT1 SCMH1 SCML4 SDCCAG8 SDHAF4 SDK1 SEC63 SELPLG SEMA4D SEPTIN11 SEPTIN6 SEPTIN7 SERBP1 SERINC1 SESN3 SETBP1 SETD2 SF1 SFMBT2 SFPQ SGK3 SGPP1 SH2B3 SH3BGRL SH3BP5 SH3KBP1 SH3RF3 SHOC2 SIGLEC5 SIK1 SIK3 SKAP1 SKAP2 SKI SKIL SLC11A1 SLC12A2 SLC15A2 SLC1A3 SLC23A2 SLC24A3 SLC2A13 SLC2A3 SLC2A5 SLC35A3 SLC35D1 SLC38A1 SLC39A10 SLC43A2 SLC49A4 SLC8A1 SLC9A9 SLCO2B1 SLCO3A1 SLK SMAD3 SMARCA5 SMC4 SMCHD1 SMG1 SMG6 SNRK SNTB1 SNX13 SNX18 SNX25 SNX29 SNX9 SOBP SOCS5 SOCS6 SORL1 SORT1 SOS1 SOS2 SP110 SP3 SPAG9 SPATA13 SPECC1 SPRED1 SPTAN1 SPTBN1 SREBF2 SREK1 SRGAP2 SRPK2 SRRM2 SRSF10 SRSF4 SRSF5 SRSF7 SS18 SSBP2 ST3GAL1 ST3GAL6 ST6GAL1 ST6GALNAC3 STAG1 STAT1 STAT4 STAU1 STIM1 STK10 STK17A STK17B STK24 STK38 STK39 STT3B STX7 SUB1 SUCLG2 SUCO SUSD4 SWAP70 SYAP1 SYK SYNDIG1 SYNE1 SYNE2 SYTL2 SYTL3 TACC1 TANC1 TANK TATDN2 TAX1BP1 TBC1D12 TBC1D14 TBC1D15 TBC1D22A TBC1D4 TBC1D9 TBL1X TBXAS1 TCF12 TCF4 TEC TENT5C TEP1 TGFB1 TGFBR1 TGFBR2 TGFBR3 THADA THEMIS TIAM1 TIGAR TIPARP TLE4 TLK1 TLN2 TLR4 TM9SF3 TMCC1 TMCC3 TMEM117 TMEM123 TMEM131 TMEM131L TMEM181 TMEM87A TMTC2 TNFAIP3 TNFRSF1B TNIK TNKS TNRC18 TNRC6B TNS3 TOP1MT TOP2B TOX TP53BP1 TP53BP2 TRA2A TRAPPC10 TRIM24 TRIM33 TRIM38 TRIM72 TRIO TRPM7 TRPS1 TSC22D3 TSPAN5 TTC19 TTC28 TTC39C TUBA4A TUT4 TXLNG TXNDC11 TXNIP TXNRD1 U2AF1 UBAC2 UBAP1 UBASH3B UBB UBE2E2 UBE2G1 UBE2H UBE2Q2 UBR1 UBR4 UBR5 URI1 USP12 USP15 USP16 USP24 USP25 USP3 USP34 USP36 USP37 USP47 USP6NL USP7 USP9X USPL1 UTRN VAPA VAV3 VCL VCP VIM VOPP1 VPS13B VPS13C VTI1A VWF WAC WASF2 WASHC4 WDFY2 WDFY3 WDFY4 WDPCP WDR26 WNK1 WWC2 WWOX XPO6 XPR1 XRCC6 XRN1 XRN2 XYLT1 YAF2 YEATS2 YPEL5 YTHDC1 YTHDF3 YWHAH YWHAZ ZBTB20 ZDHHC20 ZEB1 ZFAND6 ZFC3H1 ZFHX3 ZFP36L1 ZFP91 ZFR ZHX2 ZMYM4 ZNF207 ZNF277 ZNF28 ZNF292 ZNF451 ZNF638 ZNF644 ZNF804A ZRANB1 ZSWIM6
Column: jci-134-175332-s131.xlsx-Fig_3-Figure_3B

Paper: PMC11060742
